Paper: PMC5612749
Gene lists read by software from the paper's tables and supplementary files (Rummagene). Names were converted to human gene symbols, whatever the organism studied; row order is not kept.

Column: pcbi.1005708.s012.xlsx-CODs_from_normal_breast-Unnamed_2
Caption: and 1. CODs, determined as defined in Methods, are highlighted and numbered according to **S1 Table**  List of all CODs from normal breast and breast cancer.(XLSX)  Click here for additional data file
Genes (495): MYOM3 GDF11 GORASP2 RNF103 UBE3B BANK1 CDH20 POTEE UCN PSMC2 KRT38 GABRD TFEC NSRP1 TIPE1 SACK1D SESN2 DKKL1 ZNF510 PGBD3 AMPD2 EIF2B5 CX3CL1 EVI5L TRIM66 BEND6 ZFYVE26 SGIP1 TRIM58 MARCHF6 MAP1LC3B2 ACVR2A PKHD1 UBE2A ZNF317 IFI27L2 KPNA1 HHLA1 SYT12 RRM2 HOXA1 SRP19 CTNS DCDC1 ZSWIM5 SPINDOC ST8SIA3 ATXN1 TCF20 ANGPTL6 DUSP14 WWP2 TAF4 PTS CASTOR1 NPM2 TPRG1L RAI14 OR52H1 PTPRH SPIRE1 LILRA6 SLC10A5 RAB3D HOXB1 G2E3 NLK SSR4 SFRP5 SLC39A12 ABCE1 ENGASE SNX22 NR2C2 PRR5 NME1 MAS1L ZXDA GIMAP8 RPA1 AEN CCNO NDUFA5 PRODH PRKAR2B MICALL2 GRPR TP53AIP1 CUX1 SNU13 FYCO1 OR2A12 WBP11 TMEM250 FBXO36 S100A9 SBSN KLHL15 KIF22 HLTF WDFY2 ZNF479 DHH AGK ZNF146 CPE CALCOCO1 HBZ DCLRE1A TMEM141 ZNF512 NUDT19 GLUD1 ZNF577 HNRNPD SCG2 ARHGEF2 H3C10 TMC7 CFDP1 PDZD11 ACSS1 CYRIA RAG1 IVL THTPA P4HTM ARID3A TLR2 OSBPL7 MMP14 UPP2 CYSLTR1 ABI1 GPS2 KLHDC4 KIF1C RPS28 ARFGAP1 CFLAR DNAAF19 FRAT1 EID1 CLDN22 COTL1 VIL1 ARL2 POU4F1 CES3 HMGA2 GPR87 BCAT2 KLRF1 BIN3 GTSE1 IL23A SBNO1 ZMYM6 PNN FREY1 DYNC1H1 GOLGA8B GPR37 PARM1 PECAM1 GLI4 NDUFA3 MRPS31 LIPA SORD UGT2B15 TXNDC16 MLXIPL TBC1D26 HOXD11 OSBPL10 IER3IP1 ZNF691 JMJD4 CNKSR3 AMT SOX9 TLR5 IL17B POMP EMX1 UGT8 PM20D2 RPS19 ARPC1A SOAT2 H3C1 CBY1 ZSCAN16 RAB27A LTO1 MRFAP1 RPL15 CCNH AKR1E2 SIDT2 HSPA14 SLC40A1 MAPDA PARP4 MCCC1 PTGES3 CYP2S1 SETDB1 UBR4 CEP170 DHX36 MBOAT4 PPM1K HAO1 EIF4EBP3 KRTAP5-10 RMP64 CALN1 NTAQ1 NOC2L PABPC1L FRS3 TAF11 UBP1 B4GALNT4 PPIP5K2 SLC38A3 IPMK SSBP3 DDX20 RNPC3 TRMO CENPK SLC46A2 CD164 TTLL9 PNMA8B NDUFB11 NLRP13 TMOD4 LDHA GMPPA EAPP ALDH18A1 TMEM39B BOK PYGO2 TSPAN11 TEKT4 OVOL2 HS3ST2 TPRG1 ARHGAP24 ADAMTS17 CFAP69 CUL1 POLQ DUSP23 WDR33 HSD17B1 BCL9L KIF27 RBM8A UROS AQP8 IGDCC4 NET1 THRA EPHB6 SLA2 AURKA DDIT3 SLC16A11 CEP350 SPPL3 KLHL33 C20orf96 MGAT4C RRP1 TNNC2 KIF21B PTPRK HNRNPC C1orf74 TMEM132E SMCO1 LARP4 VCPIP1 RND2 ZNF572 MS4A2 LBH WIPI2 CEP97 FRZB MXD4 HTR2A NBN RAD50 LTK DFFA DPPA4 SERPINE1 KLF3 PRKACG EXOC1 TSEN15 ZNF445 UROC1 SPRY1 FCGR2A ZNF214 ERG28 ALOX5 FHIP1A TATDN3 PRELID2 CGB2 CBFA2T2 CALR3 FAM184B PUS1 COMMD8 CIT EFCC1 TRNT1 EIF3K SLC67A1 THAP10 CFAP97 GPC1 ZNF619 CIPC AGL MBD3L5 TMPRSS6 PELI1 BTK SMOX RAD18 TTC24 ESPN SALL1 STON2 FANCL TIPRL EXOC3 TPD52L1 NUDT10 CYB5D1 GLI3 DPF1 VWA3B ADAM10 ATP1A1 GSTK1 TSNAX CHMP2B MRPL14 BRWD1 SLC38A5 NT5DC2 POLR3B MRPS9 HK3 FAM131C ISLR SYNJ2BP PRB2 NOL4 VPS53 NEU1 MMP11 ABCG1 NOTCH3 DNAH7 MEX3B EMD SGCA CT47A1 CNDP1 OR3A1 ST6GALNAC5 PPIE PHOSPHO1 NALCN TRIM24 EEF1G CHEK2 FAIM2 PPP4R2 SUMO3 ROBO4 ARFGAP3 XPNPEP1 UBE2I NKX6-3 CCDC122 CCL18 RAB36 TRIM4 KCNC2 YIPF1 GLP2R TRMT5 BCR FNBP1L LARS2 EEA1 KCNC3 GPR173 FZD8 GRIN2D NR4A1 RNF38 CHEK1 PDE6D VANGL2 NFKBID CMTR2 SPAST ECT2 BMF SENP6 MGAT5B SETX BTN3A2 TMEM171 CLDN5 CSF3R KRT77 PNOC MNDA PIGS C7 LRRC8C PRMT2IP VAMP8 CGA MGAT2 NFKB2 GTF2B DCP1B PPM1H ULBP2 HNRNPH3 SNRPE CASP12 VPS35 C20orf173 LAIR2 NDUFB6 EEF1E1 PRB4 SGK1 APAF1 ZP2 ARTN TKFC FIBIN LTBR OSBP2 CD274 NCCRP1 NUDCD2 ZDHHC21 PIMREG ALG1L2 BAG3 CACNA1D MT3 RGS2 YPEL4 ZNF705D PDZD2 GARNL3 C12orf42 ATP5ME PDPN LTA PGPEP1 ZNF474 OAF B3GNT4 MRC2 GPHN YWHAE RNPEP TTPA RPL7L1 GARIN3 TEX101 CYP4F2 CD300LF

Column: pcbi.1005708.s012.xlsx-CODs_from_normal_breast-Unnamed_5
Genes (477): GGPS1 BNIP1 SYTL3 THAP9 C11orf16 MIOS RARS1 TMEM156 UGT2B4 ACKR1 PCYT1B PSMC5 MYH2 SPACA9 CXorf65 ZNF485 LDLRAD1 EXTL2 OR6V1 IMP4 DGKH ZNF607 MYH15 INPP5E SNRPA1 GJB4 AFMID CCR7 MS4A14 NXN GRHPR RAB18 NLRP10 KRT17 FOLR3 TRIM33 NBL1 MAN1A2 ATP8A2 QTRT2 LRRCC1 UBN2 SMC5 H2BC26 TAC3 ACTBL2 JAGN1 GSTM3 EVI5 HARS1 TAS2R43 SLC46A1 PCNX1 U2AF1L4 OR2L3 NRIP2 USP39 RHOH RNF113A NLRP12 IL23R C1R ST7L WNT3 NCOR1 RFFL C2CD4D COL4A3 METTL1 PNPO DEPDC4 DPEP3 ZNF562 ABHD18 HPS1 NUBPL SPINK2 SENP5 F2RL1 CWF19L2 CD1B IL34 NSUN4 MSI1 HOXD4 NBEA DOCK1 ZNF84 GUCA1A CTRC FMNL2 TAC4 DKK2 MYEF2 BCAP29 ACADVL ZDHHC16 GNL3L GPRC5B CT47A6 CLDN15 NEBL TOP3B H2BC9 RAB21 KRT39 C2CD2L TNFRSF10D KLHL6 GGN RNASE10 CFAP57 SPTY2D1 SCAND3 OR9A4 SFTPC SIGLEC11 CHD6 CFHR3 LBR RNF149 G6PD ALAD GFRA3 DHCR24 HCN4 TMEM71 LILRA3 WDR11 CA11 NDST2 CAB39 BIRC6 WNT10A SOCS2 TRIP6 TRIP4 CCR5 BEND2 DTL SLC25A41 WDR47 TRAPPC2L NCF1 USP25 PLEKHF2 RACGAP1 FLII SLC37A2 MTMR8 SNX24 RTL4 SEPTIN4 RBBP6 CNNM4 NEXN SUB1 PFDN5 VPS4B GNS SLC15A2 F3 ROBO1 FGG TPR OTULIN GTF2H3 MYC DCAF4L2 PPEF2 AARS2 SERHL2 SOX30 ZNF804A TBC1D4 GALNT4 CLEC4G PATE4 CLDN25 S100A13 C1D POU4F3 ADORA1 SLC39A9 TRMT11 PACSIN1 PRIM2 ZBED2 LAPTM4A PYM1 RPGRIP1L TRIB3 CYBRD1 GNB4 DHX33 CLDN16 TMEM187 PPP1R14C AGAP1 ABCF2 C1orf56 WDR36 U2AF2 SGSM3 HYAL4 PIGM DPT PPOX TTBK2 RARRES2 C12orf76 HEPACAM2 SPO11 PTPN9 CAPN10 LDHAL6B ETFB ACADSB PSMD9 PFAS ARHGDIB TPRA1 ARMC1 GBP7 FCGR3B DTWD1 RBL1 ABCC11 ZNF501 EHD3 CAPSL MTMR11 TRAK2 ZNF250 GRM2 PDE12 SORL1 NADSYN1 SYT1 TECR IRX1 LAMA5 TPBG OLAH D2HGDH MED15 FTL ARF5 TMEM229B TRIM71 CELSR3 CCDC152 ZNF92 POU3F4 UHRF2 FAM81B HDGF LST1 C19orf73 OLIG3 ATXN10 ARL6IP4 NALF1 KRT5 PARP14 TMPRSS2 TASOR2 MAP4K5 GNA12 PIK3R2 NSUN3 DUSP4 VPS16 SPINK4 USP19 MBOAT7 ABTB3 LGALS3 ATXN7L1 KRTCAP3 CPT1B RBM20 OR52N4 SLITRK6 COL6A1 GABARAPL2 CCL25 RBM5 ANKRD44 FBXL4 ZNF124 DLL4 AFAP1L2 MTHFSD CNTLN RGS19 SLC39A13 CD3D RGL4 ZNFX1 ENO3 MYO1F ST14 ANKRD9 TNNI1 TRAK1 ADPRS MYO1D SEPTIN3 RHPN2 ORMDL1 RAB8A ARFIP1 GCNT2 EIF3J TRMT61B RPP25 PAFAH1B1 MAFF TIMM29 LMF1 ANXA8L1 E2F3 ABI2 LIN7C STX6 BTBD1 SUFU ABAT SLC26A2 NEK10 CLCN6 MAGEE2 TADA2B MYPOP SCUBE1 SPTBN2 TMBIM6 DDX46 CANX TMEM106A SLFNL1 SLC45A3 SPINT3 NFKBIB BEST4 ATP6V1C2 KHNYN EHD1 AGTPBP1 KLRC1 SUPT6H VDAC3 TMEM65 NEK11 IRF2 PRORP NR3C2 MACROD2 EIF3M CORO2A SELENOH CYP26C1 SLC6A20 SMCHD1 KRT78 UBXN6 ITGB6 FANCI TXK HOXB7 SYT10 SH3BP5 LETM1 BHLHE40 ZNF394 RASA4 TBCCD1 MET AKR1C8 FOXP3 CFAP410 GAL TOM1L1 FBXO21 PABPN1 RIT1 FCHSD1 SPMAP1 TBCB TLX2 MALT1 KCNAB2 FAM199X LIMS3 GALNT7 CD68 GTPBP2 TPT1 MCM6 BORCS5 KRTAP5-5 DDT TTC17 PPP2R5E SLC4A8 DSG4 NAP1L5 PHF13 CCT3 PRPF8 GSTA5 CRYAA UBE2M COPS5 HGFAC HECW1 VPS36 TBCD VASH1 SALL2 CNFN LEKR1 MBP MIP OR2B2 IARS2 ADGRA3 GOLGA4 PIK3AP1 TTC8 NIPSNAP1 CHMP4B EID2B FIBCD1 BTN1A1 EPN3 SERPINA4 PNPLA1 MYO18A A1CF MYO19 OSBPL5 TUBG1 DMXL1 GALR2 C18orf32 CRYBB3 CFAP96 BARX1 SLC16A9 KIR2DL4 MEGF11 TDG SPATA22 B3GNT8 AFF1 DNMT3B EIF4ENIF1 INPP5B MBD4 RBM39 RASAL3 SHLD1 NIPA1 PPP4C TMEM200A HOXA6 BICRA CDK19 STK11IP GPR3 ODF2L CDK11A RPSA2 GSR CNGB1

Column: pcbi.1005708.s012.xlsx-CODs_from_cancer_breast-Unnamed_2
Genes (477): PECAM1 RSPO2 MT1A SLC23A3 HNRNPDL FHL5 BMPR2 ZEB1 GXYLT1 PDCD1LG2 ACSM1 RNF217 PPIP5K2 TLCD5 GUSB SLC22A15 KLRG1 STT3B PDE2A CELF5 MPL FRMD3 HNRNPH2 TSTD1 SPDYE6 ANKRD13A PIBF1 TBC1D26 SETDB1 APPL1 FFAR2 ARHGEF2 EXD1 GP6 CDSN ZNF577 AHCTF1 FAM194C EMID1 SPEG CBX4 KCNB2 ARL6IP1 MORC3 LHFPL2 MPZL1 BEAN1 WFDC8 HEATR4 C11orf71 TMEM179 GLUD1 MYBBP1A UBE2R2 SLC44A4 TNFRSF17 ARHGEF1 SFN DNAJC24 FAM120AOS NOX3 DTNB PABPC3 LSM5 IDH3B SAFB2 ATP7B NUDT4 LCMT2 PBOV1 CHFR PARP3 GUCA1C SNX25 AKIRIN2 NFKB2 TMEM63C KATNAL2 NECAP2 AP1AR MED10 ACAD10 FBL UGDH PARM1 TOPORS BCR UGT2B15 KCNMB2 PLEKHS1 NALCN APOL6 PDCL RAB9B ATP6AP2 PPP2R2C APBB1 C6orf89 IGF1R NPR1 TACR2 SASH1 MARK3 KDM5A GPR137C MDFI SOX2 LGR5 MRTO4 CBFA2T2 PGRMC1 PA2G4 ZNF3 FLT1 KLK1 C1orf21 ATP5PF LIX1L NOL9 DST SUMF1 FOXR1 MRPS24 PRAMEF12 DOCK7 RPL28 JAML LIPT2 HERC4 TET2 CYP4F8 ASGR1 SURF1 IMPA1 BTN3A2 EIPR1 DDIAS ZNF624 FRZB PPP4R3A CPLX3 NUP93 MAGI3 TTC29 PALLD TESC LACTB MAPRE3 HYDIN ZNF254 CCL18 TSPAN16 ZNF703 CLK4 SKAP2 AP3M2 SLC60A1 SLAMF6 BRCA2 SERTAD4 SUPT16H H1-1 RPL10 C20orf96 CUL5 SHC4 TGFBR3 ATG9B TNFSF9 RXYLT1 DUS2 VGLL3 PARP12 NME6 GJC2 ZNF407 SYNGR4 HECTD3 TMEM9B FXYD3 ADAM8 CDH6 BET1L POM121 ZFP92 BTNL2 PPP3R1 BATF2 IGDCC4 ANAPC10 FARP2 GRPR SDC4 FAM47E GNB3 FURIN ZNF627 RFLNB GPC1 PDE6B TRIM24 HACL2 KCNN3 HSPA4L TENT5A ANKRD30A ALG9 ZSCAN5A GPR180 FASTKD1 EEF1G RAD51 OSBPL7 C14orf39 NUDT13 PCDHA1 MGST3 DPY19L3 SLC6A3 MBOAT2 LARP4B KRT40 BCL7B B4GALT5 INTS2 SYPL1 DPY30 FYCO1 ATP6V1E2 FAM86B1 LIPA PRR4 CALCOCO1 POLE2 DMRT1 TMOD2 GATAD2A SNCAIP PDE9A VMA21 GLIPR1L2 SH2D6 FGF17 CARMIL2 KCNT1 CWC27 VWCE LMAN2L TXNL1 MGAT5 PRKACB USP6NL RXRB CSTPP1 MYO7B OR1D4 ENPP2 TGFB1 ARHGAP24 LYPD3 SELENOM TAF1A FGF20 STEAP1 SIDT2 GNAI2 MTNR1B KCNS1 ELAC2 SPTBN5 SPATA45 WDR93 CYP4B1 LRCH1 ANKRA2 PLEKHA3 PLEKHG6 TRIM26 OR1J1 LILRA6 NEGR1 CDH2 GNE FSD2 ZNF263 CES3 TLCD1 TNRC6B NCOA3 TM4SF4 BTBD10 RPL15 FAM184B RTKN2 ST6GALNAC5 CAST P2RY11 TIGAR SLC16A14 TNIP3 FAM161A IL10RB MPG DYNC1I1 TRMU PXN OR2AG1 IL2RB PNOC SLC16A2 SLC30A3 UPP2 MTAP EIF4EBP3 TBC1D8B GZMM VIRMA COX4I1 ADGRG6 SYDE2 TCEANC CCDC122 UBE2G2 CEACAM16 GRAMD2A OR1C1 RHBDD2 C1orf185 RGN TRIM37 CXCL6 STK17B TM9SF4 OR52B6 APOBEC3B GDI2 SCNN1B TPM4 UQCRB C1orf216 ZNF679 CCT6B IFNA21 PER1 SLC35B3 NPY VPS13B SLC40A1 P2RX3 F8 ACRV1 ARPC5L MTMR14 A4GNT APAF1 H2BC13 PLEKHA4 UGT1A8 ADAP1 NAT9 FOXD4L3 WIPI2 PMFBP1 NXF3 CFAP77 HAPLN2 CACNG4 TBC1D7 EPM2A PPP2R5E ADHFE1 MBD3L2 ZFP90 ZNF699 ZSCAN16 HSD17B10 PYROXD1 NAA15 DPF1 PSG8 BOC COL19A1 VAV3 CLCA2 HEATR3 ABCC5 AMOTL2 TPSG1 OSCAR C12orf43 RLIG1 CRLF3 CCNB1 FCGR2A BTLA CCL17 ZNF277 DIPK1A C3orf22 NFKBID MRPL37 ZNF565 PRKD1 CHST8 FAM114A2 FRRS1 ZG16 CHCHD10 RIF1 INTS6L MAPRE2 PCNX2 PIN1 PILRA CCNI2 CUL1 RIOK3 FRAT2 CLTCL1 VIT LTO1 PIGB CSF1R NFE2L2 CLN3 VSTM2A JUND NAGLU CTAGE4 CCT5 ZNF101 RNF152 TRPV6 CDH23 SMAD3 SYT2 HRNR PCDHB3 IFT80 B4GALNT1 RPL14 PPP1R3D ATXN1 PPIH LMBRD2 EVI5L NIBAN2 DUSP11 STOML3 ZFP57 SSTR2 ISY1 MRS2 FAM20A PHF6 PSMF1 NIF3L1 ZFTA NSD1 SLC35F5 NDUFV2 TMEM92 DNALI1 AP1G2 RASA1 GASK1A KLF3 OVCH2 PLEKHA2 SPA17 BARX2 RPA1 LIFR GCC2 RRP15 GLIS2 SAMD11

Column: pcbi.1005708.s012.xlsx-CODs_from_cancer_breast-Unnamed_5
Genes (477): CHMP5 NPNT FUS KIR3DL2 GALNT1 FAM149A HGFAC TNPO1 SLC25A41 SLC12A4 REXO4 SRD5A1 SBDS TYW3 PRC1 DEPDC5 CCDC134 ZNF879 LEPROT ZNF124 NR1I3 TRIM9 COQ5 MAP3K7 SCMH1 TCF15 ITGB6 CCDC116 LFNG SNPH EBNA1BP2 TMIGD1 TPH2 TRIP11 HMX2 AMDHD2 CYP4Z1 SHANK3 ADGRF3 ZNF71 RTF1 HARS2 TMLHE AP1G1 NLRC5 PPM1D RHOH RAB3GAP2 APLF PCCB ZNF607 VEZT HLA-DPA1 SLF1 MGLL NDUFA1 MORN3 NRBP1 IRX2 DEPDC4 PPBP RHOV MAST4 PSMA8 CCN1 NANP CT45A6 RHO PSG4 PGRMC2 TMEM116 ZNF501 PXK LONP2 RTP3 TERF2IP PIGT DCAF13 CD96 TSLP POMK CMYA5 ANKRD44 R3HCC1 TWF1 HELQ TTLL13 PFKL UCP2 METTL1 ZNF492 KRTAP5-10 HS3ST3B1 GLMP NRG1 G6PD TAOK3 C4orf51 CNTD1 SEMA4C PPP2R5A GINS3 PSMD11 DSG4 AKIRIN1 AARS2 PPL ZP3 EID2B RASGRP3 TTBK2 CYP17A1 KCNJ12 HEPACAM CREM STK24 SUB1 UGT2B11 CCDC57 ZGRF1 SUMF2 IFFO1 KHNYN DNAJC11 ZNF414 NFE2L3 IDE LSR ALG5 SLC27A1 KLHL22 MBOAT1 GNA13 COLEC11 OR10A6 SHISAL2A ADAMTS8 DCUN1D3 MICAL2 AKAP5 TECR FGD1 TMED9 ZNF30 SH2D3A HOXA9 CUTA OSBPL8 PRDM6 TMEM150A TNNC1 H2BW2 TBC1D22B VPS26C MAP4 SNW1 TAF10 TRNAU1AP NARS1 TBX19 ECSIT HEMK1 CFAP70 PAICS DGKH CTNND1 HDGF CCR7 SP100 FUBP1 THSD1 CAPZB FAIM AGER TAS2R43 DCPS DOK1 DHX33 NGLY1 CDK15 ELMOD2 NECTIN1 B3GAT2 IFNA10 PDE8A NUDCD1 VEZF1 HLA-A USPL1 CGREF1 PCBD2 MT1G TCEAL9 MAGEE2 IFT70A TEX12 RBBP7 SOWAHC RFPL4B GPATCH1 ADAMTS1 SLFN13 DYNLT1 BTBD1 MARF1 PHF19 CYB5R1 DNAH5 NCOA5 LY9 CYP20A1 ZNF229 MEF2A PRDM12 KHDRBS2 OR1Q1 PCDHAC1 EHD1 CCDC82 ZNF561 RPGRIP1L EGLN1 FGFR1 AKAP8L SCAND3 NTF3 CD1B ZNF57 LRRC4C PIGL HCN4 LMF1 UQCR10 NTRK2 ATAD1 CTNNB1 CEMIP2 TADA2B TMEM222 COL6A1 KLHL24 GALK2 NEK1 KIF2C MAP1LC3B HIC1 C19orf12 FCGR2B CCNA2 MYO5A INHA APOBEC3G RALGPS1 PRKCH DDX27 CEP164 DDX3X MIA ZC3H15 PSD3 CMTM2 GAGE1 MAP2K1 CDC42EP3 PM20D1 B3GALNT1 CSAG1 TAC1 ZDHHC23 OR1E2 RTL8C SEMG2 TMEM145 SIGLEC16 RETN LRRC39 BTN2A1 S100A13 SLC7A6OS FUT2 BTD GTF2H4 SMAD7 ZSCAN10 B3GNT8 POGK ADGRA3 CD79B LRATD2 PGM3 MCM6 MRPL47 GPM6B CD3D MYL6B LIX1 SLC26A4 DCAF12 DFFB H2BC9 PRDX1 TLCD4 RAB32 IFIT1 SDK2 TRAPPC14 WNT5B ARSI TBCB TPT1 C20orf203 OR2W3 SLC25A35 MARCO ATP5F1E SRGN CLDN4 ABHD13 ZNF92 LSM10 ASCC1 RAB3IP FOXN2 RPP38 COX6B2 LAS1L LARP1 NXN CFTR TMEM187 OR10H1 C4orf36 PROCA1 TPCN2 PPFIA3 TBCCD1 TECTA LDLR SYT11 WDR74 NRBF2 RPF1 UHRF2 FHIP2A RBM26 ERICH5 DLX1 OR2B2 GPHRB LPIN2 AMPD1 TBCE S100Z DNAL4 CWC22 ZNF174 PALB2 CD200R1L SDHAF2 TTC4 MTG1 SULT1A3 PCDHGC3 AIFM2 TEDC1 SYT10 KLRC2 KDSR KLK12 INSM2 NIPBL CYGB LBR PRKCI GAB2 JTB SPACA9 ABCA10 DCAF10 RABGAP1 SERF2 APOL2 PEDS1 CD83 NR3C2 SRRT PLEKHG1 RNMT C10orf62 TSPAN4 VPS35L PRRT3 ODR4 RAB1A AK3 PPP1R13B METTL3 OR56A4 PFKP U2AF2 MBOAT7 LPAR2 ENTPD5 SPI1 COPS5 GPN3 FSCN1 LINGO4 SYTL2 TMEM14B PLIN3 E2F5 HOXB8 CSPG4 FEM1B CADM1 COL4A5 ENSA FAM86B2 GART ING5 CAPN10 SAP130 TUBA4A IFT56 COX11 ZDHHC1 PRPF40A LILRA5 NOL10 CDKN2B PRAMEF22 FKBP9 MBP CFAP276 OR2D3 EPHA6 TIPE3 TRIP4 DMXL1 ZNF789 IL2RA WASF3 TMEM176B NANOS2 WDR3 PPIA CMTM6 NAB1 VSTM2L PLEKHF2 KRTAP4-5 RRAS2 GMPPB ZNF169 TMEM70 OR2A7 TAS2R5 BARHL2 MEF2B PSENEN POLR2J3 ARSG GALNT4 GLMN ACOT13 SPEM2 PTPN14 CXCL10 EPB41L2 DLGAP5 TXLNB ZNF347 TMEM156 DDRGK1 ZNF84 CCNI

Column: pcbi.1005708.s013.xlsx-RIDGES_list-Unnamed_2
Caption: (n.s.; Mann-Whitney test). (G) Venn diagram showing overlap between COD genes and RIDGE genes (**S2 Table**)  List of genes in RIDGEs.(XLSX)  Click here for additional data file
Genes (43): PAPOLG CCNG2 PTPN7 LITAF RERE IPO7 NCOA6 COL1A1 GDF11 MMP2 VMO1 ARHGAP28 KLHL10 LDLRAD2 SUN2 OXA1L SRGAP3 ST6GALNAC6 PLEKHO1 C12orf76 ABCB9 PAIP2 HS3ST4 PLOD2 ESRP2 ENTPD5 ITSN1 FXR1 PRKAR2A TM7SF2 EYA2 PSMA2 VSIR CD74 LPAR5 CIT CSTF3 RPS15 S100A2 C1GALT1 FAM234B MTDH AQP7

Column: pcbi.1005708.s013.xlsx-RIDGES_list-Unnamed_4
Caption: (n.s.; Mann-Whitney test). (G) Venn diagram showing overlap between COD genes and RIDGE genes (**S2 Table**)  List of genes in RIDGEs.(XLSX)  Click here for additional data file
Genes (41): DRAP1 ERP29 SGF29 DDX19A SCNM1 TSSK4 ADIPOR1 ANKFN1 TMEM106B COMTD1 NDUFA6 RRAS2 MANBAL MST1 TTLL3 CTNNBIP1 H2AZ2 MAP6D1 SLC4A9 NIPAL3 HLCS PTPA GNAL ATP6V1C1 POP5 ATOX1 ENHO AARSD1 H2AJ TM4SF18 TTC17 CEBPB SNX1 PFN1 GRM4 EIF2B2 SCAMP4 IL23A GKN1 PRDM8 DDX55
